Paper: PMC5766613
Gene lists read by software from the paper's tables and supplementary files (Rummagene). Names were converted to human gene symbols, whatever the organism studied; row order is not kept.

Column: 41598_2017_Article_18990.nxml--name
Caption: RNA-seq data with a gene annotation of the corresponding transcript expression values provided by RPKM7**4**  Primers used for RT-qPCR analysesTAP2Caspase 10CCL4CD3CIITACXCL10CXCR4FOSIKK1IL12IL8IRF3LCP2NCF1NFATCNFKBIATLR2TLR9TNF12TNFR11β actin
Genes (8): GHR, IGF1, IGF2, IGFBP1, IGFBP4, IGFBP5, IGFBP6, IGFBP7

Column: 41598_2017_Article_18990.nxml--Gene_name
Genes (14): CCL4, CHUK, CIITA, CXCL10, CXCL8, CXCR4, FOS, IRF3, LCP2, NCF1, NFKBIA, TAP2, TLR2, TLR9
